Paper: PMC9259584
Gene lists read by software from the paper's tables and supplementary files (Rummagene). Names were converted to human gene symbols, whatever the organism studied; row order is not kept.

Column: 41467_2022_31355_MOESM11_ESM.xlsx-supervised_analyses-gene_symbol
Caption: pediatric cases, but only in 40% of adult samples (P = 2e-9, Supplementary Data **8**)  Supplementary Dataset 8
Genes (134): ABCC5, ACAD9, ACE, ADAMTS5, ADNP, AGO4, ARHGEF1, ARID1A, ATP2C2, B2M, BCL2, BCL6, BRAF, BRD4, BTG1, BTG2, CAD, CARD11, CCND3, CCT6B, CD79A, CD79B, CDC73, CDH17, CDKN2A, CHD4, COL4A2, CPXM2, CREBBP, CXCR4, CYB5D1, CYP4F22, DDX3X, DHCR7, DLGAP1, DOCK4, DTX1, E2F2, EDNRB, EHD1, ELP2, EML2, ENKD1, ENTPD3, EPHB2, ERAP1, EXOSC6, EZH2, FBXO11, FGFR3, FLYWCH1, FOXO1, FTCD, GGTLC1, GNA13, GNAI2, GRIK5, GTSE1, H1-2, HERC1, HLA-DQB1, ID3, ITPR3, KANK2, KIFC3, KLHL26, KLHL6, LCN15, MAP3K6, MEF2B, MKI67, MYC, MYD88, MYH10, MYO18A, NBEAL1, NCOR2, NIBAN2, NOA1, NOD1, NOTCH1, NRXN2, P2RY2, P2RY8, PC, PCBP1, PDCD11, PIK3C2A, PIK3R1, PIM1, POLRMT, POR, PPP6R2, PREX1, PRSS22, PTEN, PTPRN, RANBP6, RET, REV3L, RFX7, RHOA, RPL10, RYR2, SALL3, SBF1, SF3B1, SGK1, SHANK1, SI, SIN3A, SLC29A2, SMARCA4, SOCS1, SYNGAP1, TBC1D9B, TCF3, TFAP4, TIGD6, TLN2, TNFAIP3, TOP2A, TP53, TPST2, TTN, UBR4, VWA7, WDR90, WHAMM, YY1AP1, ZAN, ZBTB7A, ZNF229, ZNF85

Column: 41467_2022_31355_MOESM12_ESM.xlsx-Tabelle1-Gene
Caption: 76% of all pediatric cases, but only in 40% of adult samples (P = 2e-**9**)  Supplementary Dataset 9
Genes (12): BCL6, CCND3, FOXO1, GNA13, GNAI2, ID3, MYC, PCBP1, SMARCA4, TFAP4, TP53, YY1AP1

Column: 41467_2022_31355_MOESM9_ESM.xlsx-COSMIC_Cancer_Census-GeneSymbol
Caption: 72 pediatric BL cases for SCNAs via GISTIC 2.0 (Fig. 2 and Supplementary Data **6**)  Supplementary Dataset 6
Genes (35): AKAP9, ATM, ATR, BIRC3, BRAF, CBLB, CCNC, CDK6, CNBP, CREB3L2, CUX1, DDX10, EPHA7, ERCC5, FOXL2, GATA2, GPC5, GRM3, ID3, KIAA1549, MET, PIK3CB, POLQ, POT1, POU2AF1, RPN1, SDHD, SMO, SND1, STAG1, TRA, TRD, TRIM24, TRRAP, ZBTB16

Column: 41467_2022_31355_MOESM9_ESM.xlsx-COSMIC_Cancer_Census-TranslocationPartner
Caption: 72 pediatric BL cases for SCNAs via GISTIC 2.0 (Fig. 2 and Supplementary Data **6**)  Supplementary Dataset 6
Genes (10): BCL6, BRAF, CLDN7, FUS, MALT1, MECOM, MLLT10, NUP98, RARA, USP6

Column: 41467_2022_31355_MOESM8_ESM.xlsx-paediatric_BL_and_B-AL-Gene_symbol; 41467_2022_31355_MOESM8_ESM.xlsx-complete_paper_cohort-Gene_symbol
Caption: showed a dN/dS ratio significantly higher than one, indicating excess coding mutations (Supplementary Data **5**)  Supplementary Dataset 5
Genes (13): ARID1A, CCND3, DDX3X, FBXO11, FOXO1, GNA13, ID3, MYC, P2RY8, PCBP1, SMARCA4, TFAP4, TP53

Column: 41467_2022_31355_MOESM8_ESM.xlsx-adult_BL-Gene_symbol
Caption: showed a dN/dS ratio significantly higher than one, indicating excess coding mutations (Supplementary Data **5**)  Supplementary Dataset 5
Genes (16): ARID1A, BCL2, BTG2, CCND3, CREBBP, DDX3X, FBXO11, FOXO1, ID3, MYC, P2RY8, PCBP1, SMARCA4, TFAP4, TP53, YY1AP1

Column: 41467_2022_31355_MOESM5_ESM.xlsx-called_somatic_mutations-gene_symbol
Caption: 1 and “Methods”. Overall, we identified 1399 SNV/indels for the 191 pediatric cases and 8**2**  Supplementary Dataset 2
Genes (95): ADAMTS5, ADNP, AGO4, ARHGEF1, ARID1A, B2M, BCL2, BCL6, BRAF, BTG1, BTG2, CARD11, CCND3, CCT6B, CD79A, CD79B, CDC73, CDKN2A, CHD4, COL4A2, CPXM2, CREBBP, CXCR4, CYB5D1, DDX3X, DTX1, E2F2, EDNRB, EHD1, EML2, EPHB2, ERAP1, EXOSC6, EZH2, FBXO11, FLYWCH1, FOXO1, FTCD, GNA13, GNAI2, GTSE1, H1-2, HLA-DQB1, ID3, ITPR3, KLHL26, KLHL6, MEF2B, MKI67, MYC, MYD88, MYO18A, NCOR2, NOA1, NOTCH1, NRXN2, P2RY8, PC, PCBP1, PDCD11, PIK3R1, PIM1, POLRMT, POR, PPP6R2, PREX1, PRSS22, PTEN, RANBP6, REV3L, RFX7, RHOA, RPL10, SF3B1, SGK1, SIN3A, SLC29A2, SMARCA4, SOCS1, TCF3, TFAP4, TIGD6, TNFAIP3, TOP2A, TP53, TPST2, TTN, VWA7, WDR90, WHAMM, YY1AP1, ZAN, ZBTB7A, ZNF229, ZNF85
